Paper: PMC10243915 (part 6 of 17)
Source: Rummagene, which extracts columns of genes from supplementary tables. Genes are given as human symbols even where the study used another organism, and not in the table's order.

Column: uxad037_suppl_supplementary_table_s1b-table_s3b.pdf-271-ASB4
Caption: response to symbionts, defense response to viruses, and transcription coregulator activity (Fig. 1C–F and **Supplementary Table S2**)  Click here for additional data file
Genes (26): NYNRIN, KDM3A, ZNF229, TBX22, PKM, DRD3, LRP5, DRC7, MXD3, DACH1, N4BP2L2, ZNF385C, FATE1, SLAMF7, PIP4K2C, ICAM5, TRIM24, SLC25A37, AOC3, CRB1, PARVA, KCNIP2, BLVRB, TMEM39A, CYP39A1, PARP8

Column: uxad037_suppl_supplementary_table_s1b-table_s3b.pdf-272-GEMIN8
Caption: response to symbionts, defense response to viruses, and transcription coregulator activity (Fig. 1C–F and **Supplementary Table S2**)  Click here for additional data file
Genes (32): GRN, IL13RA2, PRICKLE2, SLC51A, APOA2, CCDC42, ZFPM2, TM7SF3, TAF7L, GFRA3, KRT76, OR1D2, GMCL1, H1-5, SESN3, UBALD2, KLHL5, SLC13A3, BTBD8, ZRANB3, MKRN2, MNMIP1, TUBGCP6, DUSP1, RPL10A, SDK1, SLC25A31, CDY1, ASB17, NECAB2, DNAH10, VWDE

Column: uxad037_suppl_supplementary_table_s1b-table_s3b.pdf-273-LOC100506922
Caption: response to symbionts, defense response to viruses, and transcription coregulator activity (Fig. 1C–F and **Supplementary Table S2**)  Click here for additional data file
Genes (29): MYORG, KIFC3, RBBP8NL, QPCTL, AVL9, RAB20, CBFA2T2, POF1B, WFDC9, ZNF429, UBQLN4, RFC1, CDC14C, MUC7, DLGAP3, C6orf52, GPR101, TMPRSS11B, ENTPD4, COCH, TRERF1, USP37, HERC2, FASN, TTN, SYNDIG1L, GPRC5D, CYB5R4, DPM2

Column: uxad037_suppl_supplementary_table_s1b-table_s3b.pdf-274-RAB11FIP4
Caption: response to symbionts, defense response to viruses, and transcription coregulator activity (Fig. 1C–F and **Supplementary Table S2**)  Click here for additional data file
Genes (31): TMEM223, SLC7A4, ENTR1, CPN1, CPTP, GAL3ST1, DLL3, CCDC124, STEAP1B, ITGA2, MTBP, PIP5KL1, CCDC47, NRN1, ARHGDIG, TMEM121, KLK10, LYZ, CR1L, MOG, F10, RAB25, ZNF287, SIRPB1, MTHFD1, TAFA5, CCR10, TIFAB, PRUNE2, RNASE7, ASCC1

Column: uxad037_suppl_supplementary_table_s1b-table_s3b.pdf-275-DNMT3B
Caption: response to symbionts, defense response to viruses, and transcription coregulator activity (Fig. 1C–F and **Supplementary Table S2**)  Click here for additional data file
Genes (32): DEDD, MFSD6, RBP3, CUTA, CITED4, SH2D3A, PLA1A, SERPINB3, DSN1, LRP8, SFMBT1, CDK5R1, RCL1, TRADD, SLC39A12, NR1D2, CEBPB, GPR161, CGREF1, CD300C, TBX15, TFCP2L1, CRYBG2, UTP25, A2M, SERPINB6, RBBP9, LMCD1, LOX, SYS1, IGLL5, BMP6

Column: uxad037_suppl_supplementary_table_s1b-table_s3b.pdf-276-DENND6A
Caption: response to symbionts, defense response to viruses, and transcription coregulator activity (Fig. 1C–F and **Supplementary Table S2**)  Click here for additional data file
Genes (27): SLC16A4, WDR24, PNLIPRP2, TLCD5, TEDC1, TSPAN12, C11orf87, GNG13, CNTNAP4, DYNC1LI1, CBY3, TLNRD1, RAB7B, PLXNB2, TRIM25, FAM81B, BAZ1A, ROPN1B, FOXL1, NR4A2, NANOS3, TRMT1, PAK5, UNC5CL, ZNF292, MUC1, GBX2

Column: uxad037_suppl_supplementary_table_s1b-table_s3b.pdf-277-SERPINI2
Caption: response to symbionts, defense response to viruses, and transcription coregulator activity (Fig. 1C–F and **Supplementary Table S2**)  Click here for additional data file
Genes (29): HABP2, LGALS8, GOLGA6A, SCRT1, SLC5A9, NTHL1, SLC6A3, TFEB, DNAJC6, MMP9, STKLD1, ZDHHC9, C2CD3, FOXO4, PLS1, PELI1, EIF2AK3, SERPINB9, PPP1R3F, ANGPTL3, FTSJ1, ODAD1, PPP1R13L, RIIAD1, TSPAN3, LGALS3, H3C8, ERG, GSTP1

Column: uxad037_suppl_supplementary_table_s1b-table_s3b.pdf-278-KIAA2022
Caption: response to symbionts, defense response to viruses, and transcription coregulator activity (Fig. 1C–F and **Supplementary Table S2**)  Click here for additional data file
Genes (30): FUZ, MED24, FARP1, POMZP3, ARHGAP21, CCDC163, STYK1, ENTHD1, RHBDF1, FSD2, TRIM52, ZSWIM2, PORCN, TNNC1, SERPINF1, RHOBTB3, PLAAT5, TMEM217, DUOXA1, GNPAT, STIMATE, G6PC2, SHH, CDC42SE2, CDC16, ZDHHC15, PDGFA, ABCA13, MGAT4C, CABLES1

Column: uxad037_suppl_supplementary_table_s1b-table_s3b.pdf-279-KDF1
Caption: response to symbionts, defense response to viruses, and transcription coregulator activity (Fig. 1C–F and **Supplementary Table S2**)  Click here for additional data file
Genes (34): TBX10, PDCD7, PLA2G12B, PHGR1, RFX4, RPL32, TRIM63, COL24A1, WNT10B, B4GAT1, PRCP, GALK1, PGBDF, PPP2R5B, STIM2, AICDA, GRM8, HLA-DRB4, NKX1-1, ADPRS, PACSIN3, KLHL29, FBLL1, TCERG1, MCC, ANKRD50, SIPA1L3, LLGL2, PKHD1L1, RAD1, KRT5, PLAAT3, POLR2D, PGK2

Column: uxad037_suppl_supplementary_table_s1b-table_s3b.pdf-280-PRO2958
Caption: response to symbionts, defense response to viruses, and transcription coregulator activity (Fig. 1C–F and **Supplementary Table S2**)  Click here for additional data file
Genes (35): CTSS, PRNP, POPDC1, NAGA, CLEC1B, SCPEP1, GLB1L2, MNDA, MAP3K7, LRIG3, EML2, ODAPH, NEUROG1, TM9SF4, GDAP2, SUOX, BTF3, MMP13, HOXD4, NFE2L2, RAP1GAP, SLC4A9, CA6, LFNG, RNPEPL1, CLSTN3, STAC, ARID4A, XCR1, PLAAT2, MAP6, OTULIN, ARHGAP23, ZSCAN30, TNS2

Column: uxad037_suppl_supplementary_table_s1b-table_s3b.pdf-281-C16orf72
Caption: response to symbionts, defense response to viruses, and transcription coregulator activity (Fig. 1C–F and **Supplementary Table S2**)  Click here for additional data file
Genes (29): SDHB, C19orf81, NTN5, BUB1, SLC30A5, TRAF6, ZNF438, ZNF512B, COMMD7, RIT2, EFS, UNC119, MOCS3, INPP5E, ENKD1, PDC, NOD2, ARHGEF38, PEX11G, PHF7, ARFGAP3, SMDT1, RTTN, PUS7, RCAN3, TSPAN4, ZNF284, CLRN3, REL

Column: uxad037_suppl_supplementary_table_s1b-table_s3b.pdf-282-LOC100129550
Caption: response to symbionts, defense response to viruses, and transcription coregulator activity (Fig. 1C–F and **Supplementary Table S2**)  Click here for additional data file
Genes (35): CALB2, DGKG, CDKL2, LPL, ARHGEF5, WDR89, COL5A3, KRTAP3-1, ZBTB18, WNT4, ZSCAN2, ACTMAP, FAM184A, GZMM, P2RY14, SMCP, LRRFIP2, DEFB1, GRSF1, FNDC7, FGD4, APOC2, SPATA2L, TECTA, TTBK2, CATSPERB, WNT2B, INHBB, PRKACG, CLDN12, EIF4E3, NME5, AGO3, IGFL1, KRIT1

Column: uxad037_suppl_supplementary_table_s1b-table_s3b.pdf-283-TAP2
Caption: response to symbionts, defense response to viruses, and transcription coregulator activity (Fig. 1C–F and **Supplementary Table S2**)  Click here for additional data file
Genes (33): C3orf49, RETNLB, CSF1, PCDHGC3, LHFPL6, ULBP3, FDFT1, FEV, KCTD5, POLR2G, LEO1, ERMARD, LRRC20, MIX23, SLC39A2, WDR38, GPR12, TRIM29, RPUSD2, TAAR2, PPP1R11, ACBD6, HNF1B, H2BC1, USH2A, COL6A1, RGS19, GPR31, TACR3, OSBP2, CDK2, HES2, AKR1A1

Column: uxad037_suppl_supplementary_table_s1b-table_s3b.pdf-284-ATP13A2
Caption: response to symbionts, defense response to viruses, and transcription coregulator activity (Fig. 1C–F and **Supplementary Table S2**)  Click here for additional data file
Genes (34): AZIN1, MTA2, GABRA1, COL12A1, SCUBE1, MCAM, PCDHB1, AHNAK2, WNT2, OR8G1, DEFA4, KITLG, GRIK2, TMPRSS15, HAPLN2, HAP1, UBE3D, ZMYND10, ZNF577, CDC26, ZAR1, DNMT3L, RSL1D1, PCDHGA3, FANCF, DYNC1LI2, DNAJC2, ZEB1, NCAN, SPATA17, ACP1, MIA, HS6ST2, NVL

Column: uxad037_suppl_supplementary_table_s1b-table_s3b.pdf-285-LOC643085
Caption: response to symbionts, defense response to viruses, and transcription coregulator activity (Fig. 1C–F and **Supplementary Table S2**)  Click here for additional data file
Genes (34): MSI2, PLA2G2D, SCNN1D, VSIG2, SRCIN1, RASGEF1A, TEF, MET, MC3R, KLC3, RPRML, ADCY6, MRGPRF, GIMAP1, CHODL, GSTT4, ADCY7, SERPINC1, TRAPPC5, GOLGA6L2, ASH2L, PSMB10, PAK6, TAAR5, ADIPOR1, IFT52, SLC20A2, HEXB, GIP, ZNF683, CEMIP, POMGNT1, CCL5, PLA2G2A

Column: uxad037_suppl_supplementary_table_s1b-table_s3b.pdf-286-CTD-2194D22_4
Caption: response to symbionts, defense response to viruses, and transcription coregulator activity (Fig. 1C–F and **Supplementary Table S2**)  Click here for additional data file
Genes (34): NDUFA3, ZFP82, TRMO, PRR5, HS3ST1, SNAP91, STAR, CXCR1, HDGFL1, GSPT1, MEX3C, ZNRD2, ATP5MC2, PPARGC1A, GRAP2, PPP1R7, SLC2A3, SNED1, TSLIG3C, VGLL3, GPR45, TRO, TENM3, CCDC59, ZNF662, FNTB, ESAM, KCNN1, GTPBP8, ALX3, GAST, CHRNE, CD22, ZNF610

Column: uxad037_suppl_supplementary_table_s1b-table_s3b.pdf-287-DIMT1
Caption: response to symbionts, defense response to viruses, and transcription coregulator activity (Fig. 1C–F and **Supplementary Table S2**)  Click here for additional data file
Genes (35): FOXL2, IFNA1, FAP, FABP2, PTPN20, SMIM10L2A, HELZ, TRHR, CLCN3, INCENP, DNAI3, TBX6, LYRM9, HACD3, PRSS2, LBX1, USE1, MKX, ZNF165, TTC38, GJA10, LINGO1, HROB, SCIN, ESX1, HTATSF1, UBXN11, ZNF18, RAB5C, WSCD2, CDH12, TMEM120B, KDM7A, FGF21, ASB2

Column: uxad037_suppl_supplementary_table_s1b-table_s3b.pdf-288-SRPK1
Caption: response to symbionts, defense response to viruses, and transcription coregulator activity (Fig. 1C–F and **Supplementary Table S2**)  Click here for additional data file
Genes (26): PTK2B, OAT, DAPK1, GREB1L, DNAH8, H3-4, SVOP, OPRK1, CCL20, LCN10, SLC5A8, CRTAP, SBSPON, POU4F2, KIZ, GYPB, CSMD1, SUGCT, PKHD1, DGKQ, MACROD1, UPK1B, PROSER1, SCN3B, ALDH3B2, ABCB1

Column: uxad037_suppl_supplementary_table_s1b-table_s3b.pdf-289-E2F3
Caption: response to symbionts, defense response to viruses, and transcription coregulator activity (Fig. 1C–F and **Supplementary Table S2**)  Click here for additional data file
Genes (36): NLRP5, MSTN, TAAR9, LIMK1, GZMH, SCN1B, ABCG5, NKX3-2, PLG, BST1, CHMP6, ERCC6L, SKIDA1, IQSEC3, MLLT11, CNIH3, FBXO17, ZMYND15, EIF4EBP1, PCP2, THBS2, RTP3, ST6GALNAC6, CEP126, PNPO, PLA2G5, C1QTNF2, GPR50, MAP4K5, FDCSP, RABEPK, TAF5L, MRPS9, BCL2L2, ELFN2, GSC

Column: uxad037_suppl_supplementary_table_s1b-table_s3b.pdf-290-LDOC1
Caption: response to symbionts, defense response to viruses, and transcription coregulator activity (Fig. 1C–F and **Supplementary Table S2**)  Click here for additional data file
Genes (31): CUBN, HOXA13, ASCL3, LY6H, PICALM, OGFOD2, TSHB, ADGRG1, DNAJB8, ANKRD24, SERPINB8, SPATA32, LYG2, JDP2, BCKDHB, OR10A5, OGFRL1, UPK1A, SERPINE1, SRPK3, ANKRD30BL, SDR39U1, TMCO2, USF1, MYH13, BANF1, ZBED2, FGFR3, PYGO2, ALDH1A1, ING2

Column: uxad037_suppl_supplementary_table_s1b-table_s3b.pdf-291-ZFP64
Caption: response to symbionts, defense response to viruses, and transcription coregulator activity (Fig. 1C–F and **Supplementary Table S2**)  Click here for additional data file
Genes (35): BIK, TAAR1, TNK1, DDX6, CLEC5A, CA12, IL1R2, CPNE3, IGFLR1, NFATC4, AFAP1L1, CDH18, GSTO2, ATP12A, GJB6, HNRNPA1, ACTA1, MSL1, DENND2C, CCDC63, DUSP9, CCNG1, OR1I1, AJUBA, BPIFC, C1orf115, ZNF814, SCARF1, GPANK1, ADORA3, ACAP3, ACKR4, KCNV1, SHB, PIK3C3

Column: uxad037_suppl_supplementary_table_s1b-table_s3b.pdf-292-PC
Caption: response to symbionts, defense response to viruses, and transcription coregulator activity (Fig. 1C–F and **Supplementary Table S2**)  Click here for additional data file
Genes (27): ARMH4, PTCHD1, KARS1, LRRC74B, METTL2B, CELF3, TUBB4A, XPR1, CGN, SLAMF8, DHRSX, SMR3B, ATF4, ENAM, CSTF1, ERI3, KDELR3, CBLN4, LTBP2, NPIPB15, GAS1, EPB41L5, CALR, SCP2D1, MKI67, BHLHE22, CHCHD5

Column: uxad037_suppl_supplementary_table_s1b-table_s3b.pdf-293-EPN3
Caption: response to symbionts, defense response to viruses, and transcription coregulator activity (Fig. 1C–F and **Supplementary Table S2**)  Click here for additional data file
Genes (32): MRLN, CRYBG3, ADAM32, SYCP1, FN3KRP, SYT6, VWA5B1, NACAD, CSPG5, PRPSAP2, USP26, KCNN4, MACROH2A1, GRIN2D, C1QTNF3, ZNF394, PLCH2, SPAAR, KLRG1, PKN3, OXSR1, CD7, KLHL42, CYYR1, ST8SIA2, PDAP1, HSD3B1, FCRL4, RNFT2, MYO3A, BRINP1, SLC4A2

Column: uxad037_suppl_supplementary_table_s1b-table_s3b.pdf-294-MAGI2
Caption: response to symbionts, defense response to viruses, and transcription coregulator activity (Fig. 1C–F and **Supplementary Table S2**)  Click here for additional data file
Genes (32): GCSAM, RAPGEF6, CDC42BPG, SCN5A, SLITRK1, ITGA11, PRR29, ZCCHC4, MRM3, DPCD, IQCF2, AS3MT, USP9Y, NFKBID, ADISSP, LRP1B, NEBL, DDO, SMARCE1, GNG12, FAM171A2, ELOB, RPH3A, DDN, RC3H2, SHISAL1, LYPD4, OVOL1, YPEL4, PTBP3, DNAI7, MTX1

Column: uxad037_suppl_supplementary_table_s1b-table_s3b.pdf-295-PCDHA2
Caption: response to symbionts, defense response to viruses, and transcription coregulator activity (Fig. 1C–F and **Supplementary Table S2**)  Click here for additional data file
Genes (33): UPK2, TM6SF1, EPHX1, RBM43, ASPSCR1, KMT5C, MDC1, HSBP1L1, SPA17, HOXC6, ZNF575, ZNF391, CLCA1, LMAN2L, CBY2, TPK1, MIPEP, ZNF607, COX15, SPAG6, MTFP1, CEP95, CAPN9, SLC22A4, HSD17B10, MSH6, NOPCHAP1, NSUN4, C1orf54, ARL10, NAMPT, PTCH1, SCN1A

Column: uxad037_suppl_supplementary_table_s1b-table_s3b.pdf-296-CUL1
Caption: response to symbionts, defense response to viruses, and transcription coregulator activity (Fig. 1C–F and **Supplementary Table S2**)  Click here for additional data file
Genes (32): TAF1L, PTGR2, TRMT112, C19orf73, METTL9, RASL11A, VPS53, SLC35F3, PUSL1, PIANP, JTB, TRIM61, FFAR2, ZNF345, POLR1H, SH3BP5, RARRES1, SLC6A8, RAB11B, HEBP1, POLE, ZNF600, PRND, IDH3A, ENKUR, PARL, C3orf18, OXTR, SFRP1, SEPTIN1, ZNF776, ZNF136

Column: uxad037_suppl_supplementary_table_s1b-table_s3b.pdf-297-C11orf21
Caption: response to symbionts, defense response to viruses, and transcription coregulator activity (Fig. 1C–F and **Supplementary Table S2**)  Click here for additional data file
Genes (31): DEPP1, SPATA12, YTHDC1, ENAH, MAT2A, SEPTIN11, FKBP7, SLC35D3, HSD17B1, SPIC, ELN, RTN4R, PRR18, SRPX, CCDC54, KRTAP2-1, GSPT2, RELL2, IGF2BP1, LMBR1, DLGAP2, WDR91, TSPOAP1, MXRA7, TRAPPC2L, MCM6, MIF, GMPPA, COX6A2, APPL2, LY86

Column: uxad037_suppl_supplementary_table_s1b-table_s3b.pdf-298-PRKCDBP
Caption: response to symbionts, defense response to viruses, and transcription coregulator activity (Fig. 1C–F and **Supplementary Table S2**)  Click here for additional data file
Genes (31): DEPDC4, RSPRY1, NUP62CL, ASAH2B, RRH, FOXS1, UNC13A, ARMC3, ASB5, CMTM1, CHMP4C, EXOG, EFCAB10, GLT8D1, FGF18, CYP4F11, ATP2C2, SETD4, MSX1, IRAK1, DMTN, STK32B, MLYCD, CCDC138, PPP1R3E, DPPA4, REG4, SPX, MAP2, CEACAM7, NFIL3

Column: uxad037_suppl_supplementary_table_s1b-table_s3b.pdf-299-TUNAR
Caption: response to symbionts, defense response to viruses, and transcription coregulator activity (Fig. 1C–F and **Supplementary Table S2**)  Click here for additional data file
Genes (34): SLC6A20, KCNU1, TRAPPC11, ZNF300, RBM39, SLC26A3, LPA, FANCD2, TRAF2, VSIG10L, FOLR3, MATN3, LIPA, ARF6, FDPS, ZNF559, NOXRED1, PHETA1, CSN2, KIF18A, MRPL45, LRRC15, DUSP3, KHDC3L, AGR2, GUCY2C, RER1, ASF1B, ZNF844, VTCN1, DEFB108B, TSLP, SKAP1, TANGO2

Column: uxad037_suppl_supplementary_table_s1b-table_s3b.pdf-300-ZNF668
Caption: response to symbionts, defense response to viruses, and transcription coregulator activity (Fig. 1C–F and **Supplementary Table S2**)  Click here for additional data file
Genes (29): DLK1, USP35, ADGRL4, OR2L13, ZNF808, NEMP1, CABS1, ENOX2, CCR3, MPND, MAPDA, CTNNA2, MYO1E, CAB39, FAM47E, OR10D3, SLC15A4, DCDC2, NPTXR, IL10, SOWAHA, CILP, CHRNA1, NRDC, LRRC3, ASTN1, STX1B, HBE1, SHISA2

Column: uxad037_suppl_supplementary_table_s1b-table_s3b.pdf-301-OR7E12P
Caption: response to symbionts, defense response to viruses, and transcription coregulator activity (Fig. 1C–F and **Supplementary Table S2**)  Click here for additional data file
Genes (31): ETV4, CDADC1, GPT2, STXBP4, NICN1, SLC16A5, CCZ1, SUPT16H, AVPR2, PSD3, SPMIP3, PSEN1, PHLDB1, CIMAP2, NMT1, CPLX1, MTPAP, GSTA1, SPAG5, TTLL2, NOS1, MAG, TCEA3, MKRN3, NT5C3B, TRIM68, IL9R, LCE3D, HSPA12B, HOXD8, JADE1

Column: uxad037_suppl_supplementary_table_s1b-table_s3b.pdf-302-POU5F1P4
Caption: response to symbionts, defense response to viruses, and transcription coregulator activity (Fig. 1C–F and **Supplementary Table S2**)  Click here for additional data file
Genes (33): SLC2A2, STOML2, CREB3, GPX3, IRS4, CD24, SERPINB13, POLR2B, TFF2, NMBR, DGKE, CA4, SLC6A18, ZHX3, CTNND2, ARL8A, ALPK3, TEX13B, TBCB, TGFBR3, KCNJ8, PAX5, SMR3A, S100Z, MAGI1, COL9A3, ARHGAP31, ETS1, CACNA1I, PGP, HHATL, NSUN2, CDHR3

Column: uxad037_suppl_supplementary_table_s1b-table_s3b.pdf-303-NUMB
Caption: response to symbionts, defense response to viruses, and transcription coregulator activity (Fig. 1C–F and **Supplementary Table S2**)  Click here for additional data file
Genes (29): RGS22, PRM1, RIMS4, USP24, MYBL2, HAPLN1, HOXA7, CDC34, CACNA2D4, FLG, ADAM12, RNF11, RSPO1, ADAM8, CRYBA4, TSC22D1, ONECUT2, TRPV5, CD37, C1orf56, MEAK7, CALCA, KMT2C, LPIN3, MCUR1, MTR, ACSL6, PCCA, RELN

Column: uxad037_suppl_supplementary_table_s1b-table_s3b.pdf-304-OGFR
Caption: response to symbionts, defense response to viruses, and transcription coregulator activity (Fig. 1C–F and **Supplementary Table S2**)  Click here for additional data file
Genes (32): PASD1, SLC38A3, S100A4, FMO2, RGL4, EML6, HHIPL1, TRHDE, ZNF496, TESPA1, ID3, ZNF653, ETFB, TSHR, TNIP3, ETV6, DUSP16, CETN1, GRAMD1B, SPATA31G1, CACNA2D3, ANKRD7, APAF1, SLC16A14, ZNF461, CCR8, ISOC1, ARL4C, R3HDML, AGTR1, RNF144A, LRG1

Column: uxad037_suppl_supplementary_table_s1b-table_s3b.pdf-305-HOXA11-AS
Caption: response to symbionts, defense response to viruses, and transcription coregulator activity (Fig. 1C–F and **Supplementary Table S2**)  Click here for additional data file
Genes (32): SYNPO2L, PIGQ, CHST6, ZG16, MFSD1, CRYBB1, DOCK3, MAP3K10, METTL6, ADORA2B, GLS, FADD, CFAP210, ASPRV1, NOBOX, TZMP1, ACSM3, LYPD5, DHX32, SPECC1, ERAP2, SLC9A8, SOD3, ATP6V1G2, MRPL51, MEX3D, OR5P2, POLR3C, GTPBP4, GPC1, HEATR5A, FGF9

Column: uxad037_suppl_supplementary_table_s1b-table_s3b.pdf-306-MAGEC3
Caption: response to symbionts, defense response to viruses, and transcription coregulator activity (Fig. 1C–F and **Supplementary Table S2**)  Click here for additional data file
Genes (37): ETV1, PLPPR4, KBTBD6, S100G, ANKRD31, APH1B, PSCA, DCAF6, CDH2, OLFML3, TMEM272, KRTAP1-5, NEO1, FLAD1, TNR, C1QL1, ATRNL1, COL5A2, FMN2, POU6F1, ALDH18A1, ACTL8, CHMP1B, IFT54, RIPPLY3, CCDC85B, ZFP69B, BICDL2, SFXN4, SULT1E1, RBSN, CPXM2, RPUSD4, MOCOS, BYSL, ORAI3, WWC1

Column: uxad037_suppl_supplementary_table_s1b-table_s3b.pdf-307-FSHR
Caption: response to symbionts, defense response to viruses, and transcription coregulator activity (Fig. 1C–F and **Supplementary Table S2**)  Click here for additional data file
Genes (28): CEACAM21, BEND5, RNF157, CLYBL, CANX, STXBP6, OTOS, CFAP43, GAPDHS, NEK6, KRT23, NRSN1, DUOX2, ZNF462, COL27A1, PPP2R2B, NAT2, SHISA3, SNRPN, HMG20B, IGSF11, RGS4, UBE3C, PON1, TMED3, UBXN1, ZBTB38, PAGE4

Column: uxad037_suppl_supplementary_table_s1b-table_s3b.pdf-308-LRP6
Caption: response to symbionts, defense response to viruses, and transcription coregulator activity (Fig. 1C–F and **Supplementary Table S2**)  Click here for additional data file
Genes (31): FAT3, RNF121, CD14, KL, TMEM273, LAMA2, GPER1, SH3GLB1, COX6B2, CSF2RB, VN1R5, SFT2D2, FREY1, ZIM3, LILRA3, MAP7D2, ASAH1, NUDT19, RBBP7, RNF135, RAD17, OR5V1, CNOT2, EPHA7, FILIP1L, SCLY, RTBDN, TP53AIP1, MRPL24, PPIB, ADAM28

Column: uxad037_suppl_supplementary_table_s1b-table_s3b.pdf-309-RBPMS
Caption: response to symbionts, defense response to viruses, and transcription coregulator activity (Fig. 1C–F and **Supplementary Table S2**)  Click here for additional data file
Genes (30): DAB1, HBQ1, DTYMK, OLIG2, HCFC1R1, HCN1, PLLP, HOXD9, SLC67A2, HORMAD2, SCGB2A2, H2BC21, OR2B2, PAIP2B, GSAP, TPCN2, SH3BP4, WFDC6, NDUFB8, ENDOU, MAGEA6, UCP1, ZNF460, MESD, SCN2B, ZSCAN29, KLHDC7A, OST4, KRT1, POLN

Column: uxad037_suppl_supplementary_table_s1b-table_s3b.pdf-310-BRS3
Caption: response to symbionts, defense response to viruses, and transcription coregulator activity (Fig. 1C–F and **Supplementary Table S2**)  Click here for additional data file
Genes (26): WDR25, RECQL4, MED19, LRRTM1, RGS16, LAMC2, ZNF197, SCD5, GOLT1A, FILIP1, LDLRAD4, LMOD2, TUT7, EPM2A, SYNGR3, SPRR3, AIF1, AKR1C4, MFHAS1, RPIA, GGT5, NEURL1, PTGFR, WHRN, RPS27A, AHSP

Column: uxad037_suppl_supplementary_table_s1b-table_s3b.pdf-311-GSG1
Caption: response to symbionts, defense response to viruses, and transcription coregulator activity (Fig. 1C–F and **Supplementary Table S2**)  Click here for additional data file
Genes (33): CHST13, TSGA10IP, SPAG9, SEC61A2, FAM234B, HSD3B2, TYR, CYP4Z1, AASS, PIK3C2B, KIAA1210, BCAR3, DEFB132, NBPF8, LSM2, TARS1, SHROOM1, OR14J1, FGF2, OR2K2, BANF2, H1-0, ZNF114, HDAC4, CHRNA10, EIF3H, SPIN2A, USP44, SDR42E1, OPN4, PEX39, SNX32, KISS1R

Column: uxad037_suppl_supplementary_table_s1b-table_s3b.pdf-312-LOC100129516
Caption: response to symbionts, defense response to viruses, and transcription coregulator activity (Fig. 1C–F and **Supplementary Table S2**)  Click here for additional data file
Genes (31): IQGAP3, GRID2, ATG16L1, HAAO, STX17, PYCR3, PDXDC1, GET1, CEACAM8, GPBP1L1, ATP11A, IRAK1BP1, DAPP1, CDK16, SLC5A2, LPIN1, FLG2, RPLP2, PDX1, NXPE4, CATSPERE, ENTPD5, ZNF529, PCDH10, MAMDC4, CCDC116, TRPV4, ZNF189, NMNAT2, AK1, SPRY3

Column: uxad037_suppl_supplementary_table_s1b-table_s3b.pdf-313-NDST3
Caption: response to symbionts, defense response to viruses, and transcription coregulator activity (Fig. 1C–F and **Supplementary Table S2**)  Click here for additional data file
Genes (28): AQP8, MLIP, RAB13, FUCA1, PHPT1, SLC46A2, ESCO2, SELENOM, SLC16A7, RAD54L, ENDOG, CERS6, THUMPD1, WDR54, NFKBIL1, CRY1, RBMXL2, GYPA, PIN1, SPARCL1, OR1E1, SHC2, LRRC75A, EOMES, RASGRP1, FLCN, CA2, SYT11

Column: uxad037_suppl_supplementary_table_s1b-table_s3b.pdf-314-FAM9B
Caption: response to symbionts, defense response to viruses, and transcription coregulator activity (Fig. 1C–F and **Supplementary Table S2**)  Click here for additional data file
Genes (28): TCN2, KIF6, WNT5B, SAMD15, NPAS2, H3C1, GSTM5, DHX37, RAD51, KIR2DL3, TMEM150A, OSR1, APOB, FOXO6, PSD2, SLC6A12, AGTR2, SLC1A3, GPC3, GPRC6A, PPIE, CPAMD8, FSHB, ARMC8, TERT, HES5, CSMD2, PANX1

Column: uxad037_suppl_supplementary_table_s1b-table_s3b.pdf-315-UNC5A
Caption: response to symbionts, defense response to viruses, and transcription coregulator activity (Fig. 1C–F and **Supplementary Table S2**)  Click here for additional data file
Genes (35): HEATR5B, CDKN2D, SPTB, CFHR3, DNAI4, PLEKHB1, MAP2K4, DHDDS, MAPK14, AP4M1, JAM2, SLC5A10, DGKI, B3GNT7, FOXH1, FRMPD4, LRTM3, PLPPR1, ADAMTS7, GRK7, SLC17A8, POPDC2, KY, SOS2, KLF6, ROPN1L, RIOX2, CD320, ZFAND2B, PPIG, KRTAP19-1, SLX9, BMP8A, ALKBH1, TOP2B

Column: uxad037_suppl_supplementary_table_s1b-table_s3b.pdf-316-KRTAP4-3
Caption: response to symbionts, defense response to viruses, and transcription coregulator activity (Fig. 1C–F and **Supplementary Table S2**)  Click here for additional data file
Genes (31): CD34, PTP4A3, CMTM6, ZNF169, RGS14, CALHM5, CFP, WNT11, POLRMT, P3H3, PRPH, ESRRB, ZBTB39, PRB4, KCNH5, LILRA6, SMLR1, CYTH2, C5orf47, SLC7A9, RETSAT, RBPJL, ZNF428, FGF4, FAM167B, ADAMTS1, TMEM74, PTGIS, EPB42, CATSPERT, IGF1

Column: uxad037_suppl_supplementary_table_s1b-table_s3b.pdf-317-LINC00528
Caption: response to symbionts, defense response to viruses, and transcription coregulator activity (Fig. 1C–F and **Supplementary Table S2**)  Click here for additional data file
Genes (32): CHAF1A, TMUB2, PTGER3, DNAJC3, LOC100288966, SST, KRT35, SYNGR1, GLYATL1, SPON1, H3C3, PIAS3, DOC2A, SIM1, CFAP53, ADRA2A, CDCA8, RPS12, STK11, CYP4F22, CHIT1, RASAL1, OPALIN, NANS, SIGLEC11, SERPINA12, MB, NRAP, PEX26, GPR155, SLIT3, KIR2DS2

Column: uxad037_suppl_supplementary_table_s1b-table_s3b.pdf-318-LOC441179
Caption: response to symbionts, defense response to viruses, and transcription coregulator activity (Fig. 1C–F and **Supplementary Table S2**)  Click here for additional data file
Genes (28): ARX, ZSWIM7, GABRP, UTF1, APOL2, C16orf95, CKAP2L, EPCIP, TIMM50, BBS2, TERB2, MCCC1, FAM181B, CYSTM1, POU2AF3, FAM161A, RPL8, CFAP20, FGF10, SLC1A7, NGF, CYP8B1, NLK, SLC25A18, KRT24, CRHR1, EBPL, RNF125

Column: uxad037_suppl_supplementary_table_s1b-table_s3b.pdf-319-FAM19A4
Caption: response to symbionts, defense response to viruses, and transcription coregulator activity (Fig. 1C–F and **Supplementary Table S2**)  Click here for additional data file
Genes (28): C1orf210, SPP2, TENT5C, TGFB3, RAB31, RPRD1B, OR6A2, NKPD1, NME9, CCNA1, ACE2, ADH6, SERTAD3, KREMEN1, ADAMTS5, RIMBP2, LY6D, NDUFS7, ZCWPW2, CDC25A, OTC, ANXA2, JHY, IRAK3, DMRT2, ZNF616, ANKRD28, LGI3

Column: uxad037_suppl_supplementary_table_s1b-table_s3b.pdf-320-SLC18A2
Caption: response to symbionts, defense response to viruses, and transcription coregulator activity (Fig. 1C–F and **Supplementary Table S2**)  Click here for additional data file
Genes (26): HOPX, BBOF1, GABRA6, LNX2, HMHB1, RGS5, S1PR2, CASQ1, KCNJ9, PDYN, DYNLT5, APRT, CSRNP1, RNF128, MYADML2, ARHGEF15, PSKH1, SLC7A6OS, PITX3, ACTRT2, POLR1D, S1PR5, CRIP3, TMEM163, MARK3, TSSK6

Column: uxad037_suppl_supplementary_table_s1b-table_s3b.pdf-321-TMX4
Caption: response to symbionts, defense response to viruses, and transcription coregulator activity (Fig. 1C–F and **Supplementary Table S2**)  Click here for additional data file
Genes (38): ISM2, LPCAT4, SLC27A3, CFAP47, ESRP1, LRRC3B, C4BPA, CYB5D2, C1orf167, GSTA3, ACP3, TFAP2B, ADORA1, C17orf100, H2AC8, NAV3, PPP1R3C, STOX1, TLK2, STRBP, METAP1, CDK7, TRAK1, ART1, TXNIP, ZNF331, FIS1, HRC, SPATA4, MS4A2, COL17A1, CORT, AIMP2, GULP1, SH3BGRL, AP2B1, CTSG, CLEC10A

Column: uxad037_suppl_supplementary_table_s1b-table_s3b.pdf-322-BIRC5
Caption: response to symbionts, defense response to viruses, and transcription coregulator activity (Fig. 1C–F and **Supplementary Table S2**)  Click here for additional data file
Genes (28): TM9SF3, STK25, MOS, HDAC8, CCDC170, HAGH, PHLPP2, URI1, FAM163B, PDIA6, HRH3, SGIP1, CARS2, SLCO1B1, RPL10L, ODAD2, RAB39A, ABCA4, RBP1, SLC27A6, CA1, MAP4K1, L1TD1, DAW1, TSHZ2, FBXL14, ATP1B2, AMMECR1

Column: uxad037_suppl_supplementary_table_s1b-table_s3b.pdf-323-NNT
Caption: response to symbionts, defense response to viruses, and transcription coregulator activity (Fig. 1C–F and **Supplementary Table S2**)  Click here for additional data file
Genes (34): TMCO4, NKRF, DHH, NKAIN3, RIPK3, DEFB127, IFT27, PDE3A, AHRR, ZNF552, GPR84, PRADC1, ATP8B3, SDC2, TNFSF9, CES5A, FBLN7, RIPOR2, GAL3ST2, PLCL2, GML, NDRG1, YJU2, CYP3A7-CYP3A51P, SPATA22, KRTDAP, PMEL, BCL2L1, TRIM2, CENPI, PLS3, PROKR2, INTS7, IL38

Column: uxad037_suppl_supplementary_table_s1b-table_s3b.pdf-324-TSGA13
Caption: response to symbionts, defense response to viruses, and transcription coregulator activity (Fig. 1C–F and **Supplementary Table S2**)  Click here for additional data file
Genes (33): CHRD, MKNK1, OR7A5, NKX2-5, HIVEP1, CYP1A2, OSBPL9, GOLGA6L6, YME1L1, PCP4, OARD1, MAGEE2, CHAT, CRYBA2, ABCB7, ZNF214, ZNF343, KLK11, TRDMT1, PER2, SLC52A1, ARRDC1, TIGD6, CCDC81, PAK2, MEFV, SORBS2, FAM170A, ENPEP, ENDOD1, PDZRN3, ANAPC15, ZCCHC12

Column: uxad037_suppl_supplementary_table_s1b-table_s3b.pdf-325-LOC100507560
Caption: response to symbionts, defense response to viruses, and transcription coregulator activity (Fig. 1C–F and **Supplementary Table S2**)  Click here for additional data file
Genes (28): PMPCB, BDNF, COL4A4, DNM1L, CNOT7, XIRP2, H2AC15, QRFPR, KLHDC10, STX5, MAP1B, CATSPERD, PTPDC1, NTM, KDM5C, GYS2, GJD2, TMEM143, GDF3, HEY1, TOX2, TSBP1, ADH1B, GRAMD2B, EPM2AIP1, MCOLN1, DLGAP2, NHLRC4

Column: uxad037_suppl_supplementary_table_s1b-table_s3b.pdf-326-OSBPL8
Caption: response to symbionts, defense response to viruses, and transcription coregulator activity (Fig. 1C–F and **Supplementary Table S2**)  Click here for additional data file
Genes (26): PAQR4, GPR75, ANGPTL2, FBXO36, NUP155, MAS1, SPMIP2, TMEM196, ELAVL3, DACH2, MIPOL1, TBX18, RAB37, FGF1, PSMB5, ZNF521, KLK15, TESC, BEX3, MCM8, ACVR1, XXYLT1, NEUROD4, ZDHHC16, TMEM119, GGACT

Column: uxad037_suppl_supplementary_table_s1b-table_s3b.pdf-327-PNKD
Caption: response to symbionts, defense response to viruses, and transcription coregulator activity (Fig. 1C–F and **Supplementary Table S2**)  Click here for additional data file
Genes (33): DAAM2, KIAA1143, PABPC4L, ZNF223, RMND5B, METTL21C, KRT36, CELA1, ASGR1, RALGDS, MAP3K8, IL17B, NR5A2, KRTAP11-1, ESF1, ERCC3, ADPRHL1, PSG6, COX8A, GPRASP3, TBC1D9, HPR, PPEF2, WDR90, CHIC2, ATL2, MYT1L, FHDC1, HTR1A, SLC34A2, TPPP, DNAL4, MYOCD

Column: uxad037_suppl_supplementary_table_s1b-table_s3b.pdf-328-AFP
Caption: response to symbionts, defense response to viruses, and transcription coregulator activity (Fig. 1C–F and **Supplementary Table S2**)  Click here for additional data file
Genes (31): ZCCHC7, CD300LB, UPK3B, COMTD1, COQ6, BAK1, F2RL2, PLCH1, RAF1, HSD17B14, ZNRF4, FAT4, GREM2, ZNF319, ZNF34, PPP4R4, LRRN4, ATP7A, KCNG3, TSHZ3, PCDHB15, CPEB1, CNTNAP1, FLT4, SLN, PLA2G15, DOCK11, ADAMTS18, ZNF280A, GID4, KCNN2
